Paper: PMC13672830
Source: Rummagene, which extracts columns of genes from supplementary tables. Genes are given as human symbols even where the study used another organism, and not in the table's order.

Column: v1.xml-Table_1-Gene
Genes (6): SYNJ1, POLG, PINK1, PLA2G6, GBA1, PRKN

Column: v1.xml-Table_3-Gene
Genes (8): PLA2G6, LRRK2, PRKN, SNCA, PINK1, GBA1, POLG, SYNJ1
